Paper: PMC4393155
Gene lists read by software from the paper's tables and supplementary files (Rummagene). Names were converted to human gene symbols, whatever the organism studied; row order is not kept.

Column: phy20003-e12320.nxml--Target_Protein
Caption: proteins (30 μg/sample) were subjected to SDS-PAGE (sodium dodecyl sulfate-polyacrylamide gel electrophoresis) in pre-cast **1**  Human-specific antibodies for immunoblotting of placental and reflected Amnion – Santa Cruz Biotechnology, IncAQP1AQP3AQP8AQP9AQP11β-actin
Genes (5): AQP8, AQP3, AQP1, AQP9, AQP11
